Source: Rummagene, which extracts columns of genes from supplementary tables. Genes are given as human symbols even where the study used another organism, and not in the table's order.

Genes (25): CREBBP, ILF3, KPNA1, NUP98, TP53, STAT1, EIF2AK2, CASP8, KPNA2, NRIP1, UBC, PRMT1, AR, BRCA1, RACK1, STAT3, ESR1, HSF1, SP1, HSP90AA1, PA2G4, HSPA8, EP300, ERBB3, RB1
Column: btt241.nxml--Gene
Caption: any single source. We used our method to predict genetic interactions that affect H1N1 (**Table 4**)  The top 10 predicted H1N1 genetic interactionsEP300TRAF2UBCRB1TP53EIF2AK2NPM1

Genes (7): EP300, UBC, TRAF2, RB1, NPM1, EIF2AK2, TP53
Column: btt241.nxml--Gene_A
Caption: any single source. We used our method to predict genetic interactions that affect H1N1 (**Table 4**)  The top 10 predicted H1N1 genetic interactionsEP300TRAF2UBCRB1TP53EIF2AK2NPM1

Paper: PMC3694658
